Source: Rummagene, which extracts columns of genes from supplementary tables. Genes are given as human symbols even where the study used another organism, and not in the table's order.

Genes (10): CCL5, CXCL10, IFIT1, IFIT2, IFNB1, ISG15, MARCHF2, PBLD, STING1, TFEB
Column: ADVS-13-e14512-s001.xlsx-Fig_8-Unnamed_1

Paper: PMC12822414
